Gene lists read by software from the paper's tables and supplementary files (Rummagene). Names were converted to human gene symbols, whatever the organism studied; row order is not kept.

Genes (7): SOX21 PCCA GPC5 HS6ST3 ZIC2 GPC6 STK24
Column: msy-0005-0245.nxml--OMIM_gene_No

Paper: PMC4188164
